Paper: PMC10096006
Source: Rummagene, which extracts columns of genes from supplementary tables. Genes are given as human symbols even where the study used another organism, and not in the table's order.

Column: molecules-28-03043.nxml--Subfamily_Number
Caption: can be categorized into eight subfamilies according to their sequence and structural similarity [12] (**Table 1**)  The eight subfamilies of bromodomain (BRD)-containing proteins encoded in the human genomeIGCN5LFALZCECR2II (the BET BRDs)BRD3BRD4BRDTIIICREBBPEP300BAZ1BBRWD3 domain 2PHIP domain 2IVBDR1BDPF1ATAD2BRD9BRPF3VTRIM33TIF1αSP100SP110VITRIM28VIITAF1LBRWD3 domain 1PHIP domain 1VIIISMARCA2ASMARCA4PB1
Genes (21): ATAD2, BAZ1B, BPTF, BRD3, BRD4, BRD9, BRDT, BRPF3, CECR2, COX8A, CREBBP, EP300, HPCAL1, PBRM1, SMARCA4, SP100, SP110, ST6GALNAC4, TAF1L, TRIM28, TRIM33
